Paper: PMC9714469
Gene lists read by software from the paper's tables and supplementary files (Rummagene). Names were converted to human gene symbols, whatever the organism studied; row order is not kept.

Column: DataSheet_1.pdf-0-GENE
Caption: and genotypes to evaluate the relationship between LDL-C with the risk of diabetes ( **Supplementary Figure 1**)  Click here for additional data file
Genes (7): APOE, CELSR2, LDLR, NECTIN2, PCSK9, PSRC1, TOMM40
